Paper: PMC12364670
Source: Rummagene, which extracts columns of genes from supplementary tables. Genes are given as human symbols even where the study used another organism, and not in the table's order.

Column: Table2.xlsx-Foglio1-Hugo_Symbol
Genes (584): SLC15A2 FOXL2 PRDM1 CTCF RNF43 NF1 FBXO38 PIK3R2 KDF1 SOX9 MUTYH ERBB3 LATS2 SOS1 HCN1 NWD1 ARHGAP35 CALR USP8 PP2D1 MEN1 CSMD1 RPA4 CDKN1A ZNF280C CHD4 CDK6 RAF1 GATA2 SPEN ZRSR2 PKM AURKC IGF1R RPL5 TCL1B ZNF536 PITRM1 RPA1 RAC1 MYCL STAT3 ZNF626 EPHA2 ERAP2 KNSTRN STK31 IZUMO3 CIITA NOTCH1 SYNJ1 AKT3 TMEM132D RIT1 IRF4 BCL6 KMT2D CDH19 KDM6A FANCM ABCA5 TSFM TPP2 CDKN2C ABL1 CSF1R NT5C2 STAT6 DNMT3A CCND1 FGF9 PMS1 PTEN CDK12 OR2M3 LNX2 PPFIA2 PARP4 ZNF429 PCDH12 CDKN1B HDAC9 C8B EZH2 HDAC2 ERCC4 ACVR1B CUL3 OR2G6 MUC12 TPMT NOTCH2 PPIG MAP2K7 CCNE1 TMTC4 KALRN KCND2 BEST1 CDH1 FANCC MAP3K4 CIC RET ELAC2 DDX43 RBP3 STAG2 DUSP21 OR8I2 LATS1 COG1 PGD CYSLTR2 DCDC1 PKD2L1 ERBB2 DICER1 BMPR2 HERC1 ZNF397 DSC1 WDSUB1 SLCO4C1 PLCG1 SPTA1 TAPBP PTCH1 IGSF1 BRINP3 BRCA2 PPP2R3A POM121L12 MDM2 DPPA4 MPL BAP1 NBN EPCAM IL7R MEF2B SIX2 TICRR MYCN ORC4 SDHD ARID1A FANCE CTNNA3 XRCC2 PSMB9 BCL2L12 GRID2 MAP2K4 PRRT3 REG1A PPP6C ERCC2 RAD51D TERT IRAG1 ACVR2A NOL4 ENO1 PPM1D RBM10 RREB1 NAT2 BRAF DAXX CDK4 PMS2 HNF1A MLH3 RAD52 REG1B POLD1 PDE1C BARD1 PLIN4 TET2 SMARCB1 TBC1D1 RUNX1T1 ABCB1 CYSLTR1 MYC CNTN6 SELPLG TSHR SPAG17 TSC1 AXIN1 CUL4B CTNND2 PHF6 COL11A1 PPP2R1A KCNH7 DDHD2 CYLD MAEL XPO1 SUGP1 SWT1 OR2L2 ADGRB3 FGF4 ASXL1 PSMB10 RNASEH2A GHR FBXW7 LARP4B ZNF774 KIF4B PBRM1 H1-4 REG3A REG3G ZNF479 ODAD2 CHEK2 EPAS1 BRIP1 BCL7A RARA CEP63 FLT4 PXDNL ALK GLI1 RAD50 RPTOR MAPK8 DSC3 ERAP1 RHEB RNASEH2B MED12 SMAD4 RB1 MTOR RGS7 OR4M2 OR10G8 TNFRSF14 PLXDC2 CD274 TCOF1 CDKN2B HLA-B PRKAR1A ADAMTS12 TRIM48 STK11 VHL JAK1 H3C2 BANK1 FANCI OR2T33 FAM135B H3-3A CDKN2A TP63 KEL CAPN6 SP100 STAT1 PIK3CA MTAP NRAS SMC1A BCR CSMD3 KIR3DL1 FANCF ARHGEF38 BRCA1 PDCD1 P2RX6 AURKA CYP2D6 ASB18 UGT1A1 SIRT5 FUBP1 RAD51C ADAM18 RAD51 CNTNAP4 SETD2 ZMYM3 FYN C8A EGFR BCL2 KEAP1 TAF1 NTRK3 SLC38A10 SLC8A1 PALB2 PARP1 OR4M1 NOTCH3 AKT1 TAP1 SRC NYAP2 MYO1C KRAS RPL10 NPY4R FGFR1 HRAS ACVR1 OR2T3 RAD54L AXL TGFBR2 PDIA3 SDHA WT1 RUNX1 RPS6KB1 FGF3 CYP2C9 SIM1 YAP1 TRHDE NFKBIZ TBX3 DDR1 DUSP6 RNF17 HLA-A ARAF FLT3 B2M POT1 MVB12B MYD88 CCND3 INPP4B CHEK1 TRRAP SDHB PPP1R3A DDX3X RAET1E LOC102724594 ATP1A1 AVPR1A CASP8 ANO4 NCOR1 NTRK2 PSMB7 CREBBP MET YES1 PIK3CG EIF1AX CUL1 GPS2 SLC25A43 CDC73 FAT1 FAT4 MSH6 DPYD MARCO ARID1B TPTE MAST3 NRXN1 ATR CANX CD276 ZBTB20 GABRR2 MLH1 TRPM3 NAP1L2 NF2 RECQL4 CUL4A RPTN RAD51B PABPC4L PAK5 NSD2 ATM RUNDC3B ELF3 EMSY ZNF80 FANCD2 AR MKI67 RASA2 MDM4 FANCL TNFAIP3 SPOP GATA3 CCND2 STAT5B PDCD1LG2 GNAS LETM1 POLE ROS1 JAK2 LAMA2 NOTCH4 TP53 PTPRT MAX LCN15 GLI3 GALNT17 RB1CC1 SMYD4 FAS EFR3A AKT2 PIM1 ZNF320 SOCS1 TOP1 TRIM51 ADAMTS2 OR6F1 MECOM PTPN11 PPP2R2A ESR1 H3-3B MTUS2 FHL3 IL37 A1CF MAP2K1 CDH10 SLC13A2 MRE11 CASR OR2W3 THOC5 ABRAXAS1 SULT1C3 ARID2 ERBB4 SDHC MSH3 DOCK3 KMT2C FGF19 NECAB2 SMAD2 SMARCA4 FGFR4 OSBPL10 MCL1 CATSPER1 BLM DNHD1 NTRK1 H2BC5 MAP3K1 RERGL RPN1 NCAPG SETBP1 DCAF4L2 FGF23 USP9X NFE2L2 GUCY2F ID3 FANCA B3GLCT CBFB CTNNB1 PIK3C2B ESR2 CSTF2T IDH2 ARID4A PIK3R1 ARL2 MITF ASPM PSMB8 ZFHX3 MTERF4 CNTNAP5 SPRR4 SUFU OR2L8 CTLA4 DGCR8 RICTOR ARID5B SDHAF4 TSC2 KDM5C PDGFRA KMT2A GPR158 IKBKB XRCC3 AXIN2 PARP3 TXNIP CARD11 KLF5 SLX4 GNA13 ASXL2 ERRFI1 ATRX SF3B1 ZNF217 OR2L13 LMTK2 FGFR3 KIF18A PDGFRB CD79B TCF7L2 APC JAK3 TAP2 BCAR1 HIPK1 RASA1 FGFR2 MAGOH MGA SYT10 CAPN2 GNAQ MAPK1 KRTAP6-2 RNASEH2C ETV6 OR2T4 DDR2 ACSM2B CST5 CBL MSH2 LRP1B C6 PRKACA OR5L2 PYDC2 TYR FANCG KDR SMO PRDM9 LRP5 ABL2 FOXA1 SLCO1B3 PDE1A PCBP1 BCOR PARP2 FSTL5 PIK3CB HS3ST5 AMER1 KIT KMT2B ZNF704 CACNA1D EP300 LRRC7
